Paper: PMC3766266 (part 19 of 105)
Gene lists read by software from the paper's tables and supplementary files (Rummagene). Names were converted to human gene symbols, whatever the organism studied; row order is not kept.

Column: 1476-4598-12-70-S6.xlsx-c2_all_v3_1_symbols_7ARACNE_FAe-ALDH1B1
Genes (2204): AAMDC, AASS, AATF, ABCA1, ABCB7, ABCC3, ABHD4, ABI3BP, ABL1, ABL2, ACAA1, ACAA2, ACACA, ACACB, ACAD10, ACADL, ACADSB, ACAP2, ACOT1, ACOX3, ACSL1, ACSL4, ACSM3, ACSM5, ACTA1, ACTA2, ACTC1, ACTG1, ACTL6A, ACTN1, ACTN2, ACTN4, ACVRL1, ACY3, ACYP1, ADAM15, ADAM8, ADAMTS14, ADAMTS15, ADAMTS5, ADAMTSL2, ADAMTSL3, ADARB1, ADCK1, ADCY1, ADCY2, ADCY4, ADCY5, ADCY6, ADCY9, ADGRA2, ADGRD2, ADGRE1, ADGRF5, ADGRG1, ADGRG3, ADH1C, ADH4, ADH6, ADIPOR2, ADK, ADM, ADORA1, ADORA2B, AEN, AFP, AGRN, AGT, AGTR1, AHI1, AHNAK, AICDA, AIRE, AKAP1, AKAP10, AKAP12, AKAP13, AKAP8, AKAP9, AKIRIN2, AKR1A1, AKT1, AKT2, AKT3, ALDH18A1, ALDH1A1, ALDH1A3, ALDH3A2, ALDH3B1, ALDH6A1, ALDH7A1, ALDH8A1, ALDOB, ALDOC, ALKBH3, ALX3, AMD1, AMOTL2, ANAPC11, ANAPC5, ANGPTL2, ANGPTL4, ANKH, ANKRA2, ANO8, ANP32B, ANXA1, ANXA11, AP1G1, AP1M1, AP1S2, AP2A1, AP2A2, AP3B1, AP4S1, APBA1, APEX1, APH1B, APLP1, APOA1, APOC1, APOE, APOF, APP, AQP4, AR, AREG, ARF3, ARFGAP3, ARHGAP23, ARHGAP27, ARHGAP28, ARHGDIB, ARHGEF16, ARHGEF25, ARHGEF5, ARHGEF9, ARID5B, ARIH1, ARL14, ARL2BP, ARMCX3, ARPC1B, ARPP21, ARRB2, ARRDC4, ART1, ASAH2B, ASAP2, ASF1B, ASPH, ASS1, ATAD2, ATF1, ATM, ATOX1, ATP1A2, ATP1A4, ATP1B2, ATP2A2, ATP2A3, ATP2C1, ATP5F1D, ATP5IF1, ATP5PO, ATP6V1C2, ATP6V1F, ATP6V1G1, ATP8A1, ATP8B4, ATXN1, ATXN2, AURKA, AVL9, AVPR1A, AZIN1, B2M, B3GALNT2, B3GNT5, B4GALT1, BAD, BAMBI, BAZ1A, BAZ2B, BBLN, BBOX1, BCAM, BCAP31, BCL10, BCL2, BCL2A1, BCL2L11, BCL6, BCR, BDKRB1, BDNF, BECN2, BET1, BEX1, BEX2, BGN, BICD1, BIK, BIRC3, BIRC5, BLMH, BLNK, BLOC1S5, BLZF1, BMAL1, BMERB1, BMI1, BMP2, BMP4, BMP5, BMP6, BMP8A, BNIP2, BNIP3, BPTF, BRCA1, BRCA2, BSG, BSPRY, BST2, BTF3, BTG3, BTN1A1, BTN3A3, BTNL9, BUB1B, C1R, C1orf21, C3AR1, C4BPB, C5, C5AR1, C8A, C8G, CA13, CA4, CA9, CACNA1C, CACNA1E, CACNA1G, CACNA1H, CACNA1I, CACNA2D3, CACNB3, CACNB4, CACNG1, CAD, CADM1, CALB1, CALM1, CALM3, CALY, CAMK1, CAMK2A, CAMKK2, CANX, CAP2, CAPN5, CAPSL, CARNS1, CASP7, CASQ2, CAT, CAV1, CAVIN2, CBFB, CBL, CBLB, CBX4, CCDC146, CCDC170, CCDC28A, CCDC34, CCDC80, CCDC93, CCL1, CCL11, CCL18, CCL2, CCL22, CCL28, CCL5, CCN1, CCN4, CCNA2, CCNB1, CCNB2, CCND1, CCND2, CCNF, CCNH, CCP110, CCR2, CD14, CD177, CD1C, CD1E, CD24, CD247, CD34, CD38, CD3D, CD3E, CD44, CD47, CD52, CD53, CD59, CD63, CD68, CD69, CD7, CD74, CD83, CD9, CD93, CDC123, CDC20, CDC23, CDC25A, CDC42, CDC42BPB, CDC42EP4, CDC45, CDC6, CDC7, CDCA5, CDCA7, CDH1, CDH11, CDH13, CDH2, CDH3, CDK1, CDK14, CDK16, CDK19, CDK5R1, CDK6, CDKN1C, CDKN2A, CDKN2B, CDKN2C, CDKN2D, CDR2, CDX2, CEACAM6, CEBPA, CEBPB, CEBPD, CELF2, CENPA, CENPC, CENPE, CENPF, CENPN, CES1, CFAP126, CFB, CFH, CFI, CGAS, CHAF1B, CHEK1, CHIA, CHIT1, CHMP4A, CHP2, CHPF2, CHRNA5, CHST7, CHST8, CHUK, CITED2, CKAP2, CKAP4, CKB, CKS1B, CKS2, CLCN3, CLCN7, CLCNKA, CLDN14, CLDN18, CLDN4, CLEC4E, CLIC6, CLK2, CLNS1A, CLTB, CNGA3, CNIH3, CNN3, CNOT6L, CNP, CNR1, CNTF, CNTN1, CNTRL, COA5, COL17A1, COL1A2, COL26A1, COL3A1, COL4A1, COL4A3, COL5A3, COL6A1, COL7A1, COL9A1, COL9A2, COLEC12, COMT, COPRS, COPS5, COX6B1, COX6B2, COX7A1, COX7A2L, CP, CPM, CPNE3, CPSF3, CPSF6, CREB1, CREB3, CREB3L3, CREB3L4, CRIM1, CRIP1, CRIP2, CRKL, CROT, CRTAP, CRYAB, CRYBA2, CSE1L, CSF2RB, CSNK1D, CSNK1G2, CSNK2A1, CSNK2A2, CSNK2B, CSRNP1, CST3, CST6, CTDSP2, CTLA4, CTNNA1, CTNND1, CTRL, CTSC, CTSF, CTSG, CTSH, CTSZ, CUBN, CWH43, CXADR, CXCL1, CXCL10, CXCL11, CXCL13, CXCL2, CXCL3, CXCL8, CXCR3, CXXC5, CYB561, CYB561D2, CYB5A, CYB5B, CYB5R1, CYBB, CYCS, CYLC2, CYP11B1, CYP1A1, CYP26A1, CYP26B1, CYP27A1, CYP27B1, CYP2C8, CYP2J2, CYP4A11, CYRIB, CYS1, DAP3, DAPK1, DAPK3, DAZAP1, DCAF13, DCAF7, DCBLD1, DCN, DCTN2, DCTN6, DCUN1D4, DDOST, DDR1, DDR2, DDX10, DDX11, DDX46, DEFB135, DENND1B, DENND2B, DHTKD1, DHX33, DHX37, DHX9, DIAPH2, DIAPH3, DIO3, DIPK1A, DIS3, DKC1, DKK3, DLC1, DLL4, DLX4, DMD, DMP1, DNAAF1, DNAH5, DNAJA1, DNAJB1, DNAJB9, DNAJC15, DNAJC5, DNAJC8, DND1, DNM1, DNM3, DNMBP, DNMT1, DNMT3B, DONSON, DPP3, DPP7, DPPA3, DPYS, DPYSL2, DRC4, DRD1, DSCAM, DTL, DTX2, DUSP1, DUSP10, DUSP3, DUSP4, DUSP5, DUSP6, DUT, DVL2, DVL3, DYNC1H1, DYRK1B, E2F2, E2F5, E2F8, EBF1, EBF3, EBP, ECI1, ECM1, ECM2, EDEM1, EDN1, EDNRB, EEF1A1, EEF1A2, EEF1D, EFHD2, EGF, EGFR, EGR3, EI24, EIF2B1, EIF3E, EIF3F, EIF4A1, EIF4A3, EIF4B, EIF4G1, EIF4G2, EIF4G3, EIF5, EIF5A, ELAC1, ELANE, ELAPOR1, ELF3, ELL2, ELOVL3, EMILIN3, EML2, EML4, EN2, ENG, ENO2, ENPP2, ENPP4, ENPP5, ENTPD1, EOMES, EP400, EPB41, EPB41L3, EPB42, EPHA4, EPHB3, ERBB2, ERC1, ERCC2, ERGIC3, ERMAP, ERO1B, ESD, ESPL1, ESR1, ESS2, ETNK1, ETNK2, ETS2, ETV4, EVL, EWSR1, EXO1, EXOC2, EXOC4, EXOSC7, EYA2, EZR, F10, F11R, F2, F7, FABP5, FAM111B, FAM149A, FAM153A, FAM167A, FAM169A, FAM217B, FAM3D, FAM8A1, FANCA, FANCI, FASN, FAXDC2, FBLN5, FBN1, FBP1, FBXL20, FBXO27, FBXO32, FBXO33, FBXO42, FBXW10B, FBXW4, FBXW7, FBXW8, FCGR3B, FCN1, FDPS, FDX1, FEM1A, FER, FGD1, FGF11, FGF12, FGF17, FGF18, FGF19, FGF2, FGF20, FGF7, FGF9, FGFR1, FGFR2, FGFR3, FGR, FHDC1, FHL1, FHL2, FIG4, FIGNL1, FIRRM, FJX1, FLI1, FLNB, FLOT1, FLOT2, FLT3LG, FMO1, FNDC3A, FOLR1, FOS, FOXD1, FOXK2, FOXN3, FTH1, FUT4, FXYD5, FYN, FYRD1, FZD1, FZD4, FZD6, FZD7, G0S2, G6PC3, G6PD, GAB1, GABRP, GAD1, GADD45A, GALNT5, GALNT6, GART, GAS6, GAS7, GATA1, GATA2, GATA4, GATD3, GBA2, GBP1, GBP2, GBP6, GCDH, GCH1, GCLC, GCNT4, GDA, GFM2, GFRA1, GFRA2, GHR, GID4, GIMAP1, GINS2, GJD4, GLA, GLI3, GLRX, GLS, GLUL, GM2A, GMNN, GNA14, GNAO1, GNB1, GNG11, GNG12, GNG4, GNG7, GNG8, GNGT1, GNGT2, GNPTAB, GNS, GOLT1B, GORASP2, GP1BB, GP6, GPATCH2, GPD2, GPHN, GPI, GPM6A, GPM6B, GPNMB, GPR12, GPR137, GPR137B, GPR22, GPR37, GPRASP3, GRB10, GRB14, GRB2, GRB7, GRHL2, GRIA2, GRIN2B, GRK5, GRK6, GSE1, GSTA4, GSTK1, GSTM1, GSTM2, GSTM3, GSTO1, GSTT2, GTF2B, GTF2F1, GTF2H3, GTF2I, GTF3C1, GTPBP2, GUCY1A1, GULP1, GYG1, GYPC, GZMA, GZMB, H1-2, H1-3, H2AC18, H2AC8, H2AX, H3C15, H4C9, HADH, HADHA, HAL, HAPSTR1, HARS1, HAUS2, HAX1, HCAR3, HCLS1, HDAC1, HDAC2, HDAC4, HDGF, HDGFL3, HDLBP, HGF, HID1, HIF1A, HILPDA, HIPK2, HLA-B, HLA-C, HLA-DMA, HLA-DMB, HLA-DOB, HLA-DPA1, HLA-DQB1, HLA-DRA, HLA-F, HLA-G, HMBOX1, HMGCS2, HMGN4, HMMR, HNRNPA0, HNRNPA2B1, HNRNPC, HNRNPLL, HOXA1, HOXA13, HOXB7, HOXD4, HPGD, HPRT1, HPS1, HPSE, HRAS, HS3ST3B1, HSBP1, HSD11B2, HSP90AA1, HSPA1B, HSPA4, HSPA8, HTATIP2, HTR7, HYOU1, IARS1, IBA57, ICAM1, ICAM3, ICOS, ID2, ID4, IDH3G, IDO1, IDS, IFI16, IFI27L2, IFI44L, IFIT1, IFIT2, IFITM1, IFNA10, IFNA17, IFNAR1, IFNGR2, IFT172, IFT38, IFT46, IFT88, IGF1, IGF2BP2, IGF2BP3, IGFBP2, IGFBP5, IKZF3, IKZF5, IL10RB, IL12A, IL12B, IL12RB2, IL13RA1, IL13RA2, IL16, IL17A, IL1A, IL1B, IL1RAP, IL20RA, IL24, IL27RA, IL2RA, IL33R, IL36R, IL3RA, IL6, IL7, ILF3, IMMT, INAVA, INCENP, ING3, INHBA, INO80B, INO80E, INPP4B, INPP5D, INTS10, IPO11, IPO13, IPO5, IPO8, IQCK, IRAG1, IRAK1, IRAK3, IRF1, IRF3, IRF5, IRF6, IRS1, IRX3, ITGA1, ITGA2, ITGA2B, ITGA3, ITGA7, ITGAV, ITGAX, ITGB2, ITGB7, ITIH1, ITM2A, ITPA, ITPR1, ITPR3, ITSN2, JAG1, JAK1, JAM2, JUN, KAT2B, KAT5, KAT6B, KAT8, KCNA6, KCNJ15, KCNJ4, KCNK1, KCNK15, KCNK6, KCNS2, KCTD12, KCTD20, KDM1A, KDM4B, KDM4C, KDR, KERA, KHDC1L, KHDC4, KHK, KIAA0232, KIF11, KIF14, KIF1B, KIF5B, KIFC1, KIFC2, KIFC3, KIN, KIR2DL3, KIT, KLF2, KLF3, KLF6, KLHDC3, KLHL1, KLHL20, KLHL4, KLHL5, KLK6, KLRB1, KMT5C, KNTC1, KPNA2, KPNB1, KRAS, KRCC1, KRT20, KRT31, KRT7, KRT71, L1CAM, LAD1, LAMA2, LAMA4, LAMB1, LAMB2, LAMP2, LAMTOR5, LAPTM4B, LBX1, LCK, LCN2, LCORL, LCP2, LCT, LDAH, LDHA, LDHAL6A, LDLR, LDLRAD4, LEPR, LEPROT, LETM1, LGALS2, LGALS3BP, LGR4, LHCGR, LHFPL5, LHFPL6, LHX6, LIG1, LILRB4, LLGL1, LLGL2, LMNA, LMNB1, LMO2, LOX, LPXN, LRBA, LRP1, LRP3, LRP8, LRRC15, LRRC32, LRRC45, LRRC75B, LSM2, LSM3, LSR, LTBP1, LTBP2, LTO1, LUM, LY9, LYN, LYST, LZTS1, MAB21L2, MACROD2, MAD1L1, MAD2L1, MAGEF1, MAL2, MALT1, MAN1A1, MAN1B1, MAN1C1, MAOA, MAP1B, MAP2K1, MAP2K2, MAP2K3, MAP2K4, MAP2K6, MAP2K7, MAP3K4, MAP3K7, MAP4K1, MAP4K2, MAP4K5, MAPK1, MAPK10, MAPK11, MAPK14, MAPK3, MAPK9, MAPKAPK2, MARCO, MARF1, MASP1, MAST1, MAT1A, MATN4, MBD4, MBNL3, MBP, MBTPS2, MCAM, MCL1, MCM10, MCM2, MCM4, MCM7, MDH1, MDH1B, MDK, MDM2, MDN1, MEAK7, MED23, MED29, MED8, MEF2A, MEFV, MEIS1, MET, MFAP2, MFAP3L, MFN2, MGAT2, MGAT3, MGAT4B, MGP, MIA, MIA2, MIB2, MID2, MIF, MIP, MISP, MITF, MKKS, MLST8, MME, MMP10, MMP11, MMP13, MMP14, MMP7, MMP9, MMUT, MN1, MNAT1, MOCS2, MORC2, MPDU1, MPHOSPH8, MPI, MPND, MPP3, MPP7, MPPED2, MPZL2, MREG, MRPL12, MRPL38, MRPL40, MRPL41, MRPS6, MRTO4, MS4A2, MSH2, MSH4, MSRB2, MSX1, MT1A, MT1M, MT2A, MTARC1, MTARC2, MTCL1, MTMR14, MTMR9, MTOR, MUC2, MX1, MXI1, MYB, MYBL1, MYBL2, MYC, MYF6, MYH10, MYH11, MYL6B, MYL9, MYO16, MYO1C, MYO6, MYOG, MYRIP, N4BP2L1, NAA10, NAA38, NAALADL1, NAGPA, NAMPT, NAP1L1, NAP1L4, NAV2, NBL1, NCAM1, NCAPG, NCK1, NCK2, NCKAP1, NCOR2, NDRG1, NDRG2, NDUFA1, NDUFA13, NDUFA5, NDUFAB1, NDUFB6, NDUFS5, NEBL, NEFL, NEIL1, NEK1, NEK2, NELFB, NEMF, NEO1, NES, NEU1, NEURL3, NEUROG3, NEXMIF, NFIL3, NFKB1, NFKB2, NFKBIA, NFKBIL1, NFRKB, NFYA, NFYB, NGF, NIBAN3, NIPSNAP1, NIPSNAP3B, NKX3-1, NKX6-3, NLN, NLRP2, NME1, NME7, NMRK1, NMS, NNMT, NOCT, NOD1, NONO, NOVA2, NOXA1, NPDC1, NPEPPS, NPFFR2, NPHS1, NPL, NPNT, NPPB, NPTX1, NPY1R, NR1D1, NR1H4, NR2F1, NR2F2, NR3C1, NR4A1, NR4A2, NR4A3, NRAS, NRCAM, NRIP1, NT5C3B, NTRK1, NUCKS1, NUCLEOLIN, NUDT19, NUDT4, NUMB, NUP153, NUP188, NUP205, NUP62CL, NUP88, NUP93, NUSAP1, NXN, OAS1, OBSL1, OCLN, ODC1, OIP5, OLFM1, OLFML2A, OLR1, OMD, OR10AG1, OR2B11, OR2M3, ORC2, ORC4, OSBPL10, OSBPL1A, OSBPL8, OSR1, OTUD5, OVOL2, OXSR1, P2RY10, P3H2, P3H4, P4HA1, PABPC4, PAFAH1B1, PAICS, PAIP1, PAK2, PAK3, PAK4, PAK6, PALLD, PANK3, PAPOLA, PAQR3, PARD6B, PARD6G, PARM1, PARP1, PARVB, PAWR, PAX5, PAX6, PBX2, PCCA, PCDHB11, PCDHB2, PCDHGA12, PCGF3, PCK1, PCNA, PCOLCE, PCSK6, PDAP1, PDE11A, PDE2A, PDE4B, PDE4DIP, PDE8A, PDGFC, PDGFD, PDGFRA, PDHB, PDIA6, PDLIM3, PDLIM4, PDLIM5, PDZK1IP1, PDZRN3, PEG10, PEX11A, PEX16, PFKFB3, PFKL, PFKP, PFN1, PGAM2, PGBD5, PGD, PGLYRP1, PGM2L1, PGRMC1, PGRMC2, PHACTR1, PHF3, PHIP, PHKA1, PHKA2, PHLDA1, PHLDA2, PHLDB2, PHLDB3, PHOX2A, PHYHD1, PI3, PIAS3, PICALM, PIK3C2G, PIK3CA, PIK3CD, PIK3CG, PIK3R3, PIK3R4, PIK3R5, PIM1, PIM2, PIN1, PIP5K1C, PITPNB, PITPNC1, PITRM1, PITX2, PJA1, PKD2, PKHD1, PKN1, PKNOX1, PLA2G1B, PLA2G2F, PLA2G4E, PLA2G7, PLAC8, PLAT, PLAU, PLCG1, PLCG2, PLCL1, PLCXD1, PLD6, PLEK, PLEKHS1, PLET1, PLG, PLIN3, PLK1, PLK4, PLOD2, PLPP3, PLPPR2, PLS1, PLTP, PMF1, PMM1, PMP22, PNP, PNRC1, PNRC2, POGLUT2, POLA2, POLD1, POLD4, POLE2, POLR1C, POLR2B, POLR2D, POLR2G, POLR2H, POLR2K, POLR2L, POLR2M, PON1, POP7, POU2AF1, POU2F2, POU2F3, POU4F1, PPARD, PPFIBP2, PPM1F, PPM1J, PPP1CB, PPP1CC, PPP1R15A, PPP1R1C, PPP1R26, PPP2CA, PPP2CB, PPP2R1A, PPP2R1B, PPP2R2B, PPP2R5C, PPT2, PRC1, PRDX2, PREX1, PRG4, PRKAA2, PRKACA, PRKAR1B, PRKAR2A, PRKCA, PRKCB, PRKCD, PRKCI, PRKCQ, PRKCZ, PRKG2, PRKX, PRL, PRLR, PRM3, PRODH, PROM1, PRPS1, PRR11, PRSS1, PRSS2, PRSS23, PRTG, PRX, PSAT1, PSENEN, PSIP1, PSMA1, PSMA4, PSMA7, PSMA8, PSMB5, PSMB7, PSMB8, PSMC1, PSMC2, PSMC4, PSMC5, PSMC6, PSMD1, PSMD2, PSMD3, PSMD4, PSMD5, PSMD7, PSMD8, PSME1, PSME4, PSMG2, PSORS1C2, PSRC1, PTBP1, PTCD3, PTDSS2, PTEN, PTGDS, PTGER2, PTGER3, PTGES, PTGES3, PTGIR, PTH1R, PTHLH, PTK2B, PTMA, PTP4A1, PTP4A3, PTPA, PTPN1, PTPN12, PTPRC, PTPRF, PTPRG, PTPRR, PTX3, PXK, PYGM, QPCT, QSOX1, RAB11A, RAB13, RAB25, RAB27A, RAB27B, RAB31, RAB32, RAB38, RAB3B, RAB5A, RAB5C, RAB5IF, RAB8B, RABGGTB, RAC1, RAC2, RACGAP1, RACK1, RAD1, RAD17, RAD21, RAD23A, RAD54B, RAD54L, RALBP1, RAMAC, RAMP1, RAMP2, RAMP3, RANGAP1, RAP1A, RAP1B, RAP1GAP, RAP1GAP2, RAPGEF2, RARA, RARG, RARRES1, RASD1, RASGEF1B, RASGRF1, RASGRP2, RASSF4, RB1, RBBP7, RBFOX2, RBKS, RBL2, RBM12, RBM25, RBM3, RBM39, RBM47, RBM6, RBMS1, RBMS2, RBMX, RBMXL2, RBP7, RBPMS2, RBX1, RCAN1, RCN1, RECK, REEP1, REPS2, RER1, RERE, RET, REXO2, RFC3, RFFL, RGCC, RGS1, RGS2, RHOB, RHOC, RHOG, RHOU, RIF1, RIOX1, RIOX2, RLIM, RMI1, RMND5A, RNASE4, RNASEH2C, RND3, RNF126, RNF187, RNF4, RNF5, ROBO2, RPA1, RPA4, RPAP3, RPE, RPGR, RPH3A, RPL10, RPL10A, RPL13, RPL13A, RPL18, RPL26L1, RPL28, RPL30, RPL35, RPL37, RPL37A, RPL38, RPL3L, RPL4, RPL5, RPL9, RPS11, RPS17, RPS25, RPS4X, RPS4Y1, RPS6KA1, RPS6KA2, RPS6KA3, RPS6KA4, RPS6KB2, RPS9, RRAD, RRM1, RRM2, RTCA, RTN1, RUBCN, RUNX3, RUSC1, RUVBL1, RUVBL2, RXRA, S100A7, S100A8, S100B, S100P, S1PR1, SAA1, SAA4, SACK1D, SAMD4A, SAMSN1, SARDH, SAT1, SATB1, SBSPON, SCAMP1, SCAMP3, SCARA5, SCG5, SCGB2A1, SCNN1A, SCPEP1, SCRN1, SDC1, SDCBP, SEC14L1, SEC23A, SEC24D, SEC61A1, SECTM1, SELENOP, SELP, SEMG1, SEPTIN4, SERPINA3, SERPINB2, SERPINB5, SERPINB6, SERPINE1, SERPINH1, SESN1, SESN3, SETMAR, SFTPA1, SGCG, SGK1, SGO1, SH2B3, SH2D2A, SH3BGRL2, SH3GL2, SHANK3, SHB, SHC1, SHC2, SHE, SHH, SHISAL1, SHMT2, SHOX2, SIGMAR1, SIK1, SIPA1L1, SIVA1, SKP1, SKP2, SLA, SLC10A2, SLC15A3, SLC16A5, SLC17A7, SLC19A2, SLC20A1, SLC25A1, SLC25A12, SLC25A24, SLC25A28, SLC25A3, SLC25A31, SLC27A2, SLC27A5, SLC29A1, SLC2A1, SLC30A5, SLC31A2, SLC35A3, SLC35A5, SLC35B4, SLC35D1, SLC35D4, SLC36A4, SLC37A4, SLC38A1, SLC38A12, SLC38A2, SLC39A8, SLC3A1, SLC44A1, SLC44A5, SLC45A3, SLC47A2, SLC4A7, SLC6A14, SLC6A15, SLC6A6, SLC6A8, SLC7A1, SLC8A3, SLFN12L, SLFN5, SMAD2, SMAD3, SMAD4, SMAD6, SMARCC2, SMARCD2, SMC3, SMIM14, SMIM3, SMPD1, SMYD3, SNAI2, SNAPC1, SND1, SNPH, SNRPB, SNRPC, SNRPD2, SNRPE, SNRPG, SNX1, SNX10, SNX16, SNX3, SNX9, SOCS1, SOD1, SOD2, SORBS1, SORL1, SOS1, SOWAHA, SOX13, SOX15, SOX3, SOX9, SP100, SP110, SP3, SP5, SPAG1, SPANXD, SPARC, SPAST, SPC25, SPDEF, SPECC1L, SPIB, SPINK1, SPINT1, SPINT2, SPN, SPP1, SPRR2D, SPRY1, SPRY4, SPTAN1, SRC, SRCIN1, SREBF1, SRPRB, SRPX, SRRM1, SRSF1, SRSF10, SRSF11, SRSF2, SRSF6, SRSF7, SSB, SSPN, SSRP1, SSTR2, ST8SIA4, STAB1, STAM2, STAT1, STAT2, STAT4, STAT5A, STAT5B, STBD1, STC1, STC2, STIL, STIP1, STK24, STK26, STK3, STK39, STMN1, STRAP, STRN3, STS, STX3, STX7, STXBP2, STXBP5, SUGT1, SULF1, SUMO1, SUN2, SUPT4H1, SURF1, SYK, SYNC, SYNCRIP, SYNJ1, SYTL4, TAC3, TACC1, TADA3, TAF1B, TAF1D, TAF5, TARS1, TAS2R40, TBC1D9, TBCA, TBL1XR1, TBX21, TBX3, TCF15, TCF19, TCF7, TCN2, TCP11, TEAD1, TENT5A, TENT5C, TERF2, TES, TEX19, TFAP2C, TFAP4, TFB2M, TFDP2, TFPI2, TFRC, TGFB3, TGM2, THBS1, THBS2, THPO, THY1, TIAM1, TIAM2, TIMM9, TIMP1, TIMP3, TIMP4, TIPIN, TK1, TLE3, TLE5, TLN1, TLR1, TLR7, TMCC3, TMCO6, TMED2, TMEFF2, TMEM106B, TMEM109, TMEM123, TMEM158, TMEM165, TMEM237, TMEM25, TMEM255A, TMEM47, TMEM59, TMEM68, TMEM69, TMPO, TMPRSS2, TMPRSS3, TMSB4Y, TMT1A, TMX2, TMX4, TNFAIP6, TNFAIP8, TNFRSF10C, TNFRSF10D, TNFRSF11B, TNFRSF1B, TNFRSF25, TNFRSF4, TNFRSF9, TNFSF8, TNFSF9, TNIP2, TNKS, TNKS2, TNNI3, TNP2, TNRC6C, TNS3, TNXB, TOB1, TOB2, TOLLIP, TOM1L2, TOMM34, TOP1, TOP2A, TP53, TPGS2, TPM1, TPM4, TPP1, TPR, TPT1, TPX2, TRAF3, TRAF6, TRAM2, TRAPPC9, TRIAP1, TRIB1, TRIB2, TRIB3, TRIM16, TRIM22, TRIM28, TRIM32, TRIM4, TRIQK, TRMT2B, TRPC4AP, TRPM8, TSC2, TSC22D3, TSPAN1, TSPAN12, TSPAN32, TSPAN33, TSPAN4, TSPAN6, TSPO, TSSK6, TTC12, TTC39A, TTK, TTLL12, TUBB2A, TUBB2B, TWF1, TXNDC5, TXNIP, TXNRD1, TXNRD3, TYRO3, TYRP1, U2AF1, U2AF2, UACA, UBA2, UBE2D1, UBE2G2, UBE2H, UBE2J2, UBE2QL1, UBE2T, UBE2U, UBE2Z, UBE4B, UBR1, UBXN2A, UBXN4, UBXN6, UCK2, UCKL1, UFM1, UGGT1, UGT1A10, UGT1A6, UGT1A8, ULK1, UPB1, UQCRFS1, USP11, USP4, USP9X, UTRN, VASH1, VASN, VAV1, VAV3, VCAM1, VCL, VEGFB, VGLL1, VHL, VIL1, VIM, VLDLR, VPREB3, VPS13C, VPS52, VWF, WARS1, WAS, WASHC3, WASL, WDR26, WDR3, WDR37, WDR43, WDR83, WEE1, WFIKKN1, WFS1, WIPF1, WNK1, WNT11, WNT2, WNT2B, WNT5A, WNT8A, WNT9B, WSB1, XAB2, XAF1, XBP1, XPA, XPC, XPO1, XRN1, XYLT1, YBX2, YIPF6, YTHDC1, YWHAB, YWHAE, YWHAG, YY1, ZBTB14, ZBTB16, ZBTB18, ZC3H15, ZC3HAV1, ZCCHC24, ZDHHC13, ZDHHC21, ZFPM1, ZKSCAN5, ZMAT3, ZMPSTE24, ZMYM2, ZNF16, ZNF185, ZNF217, ZNF276, ZNF385B, ZNF444, ZNF623, ZNF652, ZNF664, ZNF704, ZNF706, ZNF74, ZNF750, ZNF813, ZNF862, ZNF879, ZNRF2, ZRSR2, ZSCAN16, ZSCAN31, ZSWIM5, ZWILCH, ZWINT, ZYX
